Source: Rummagene, which extracts columns of genes from supplementary tables. Genes are given as human symbols even where the study used another organism, and not in the table's order.

Genes (8): AK2, C7, CCDC40, GJB2, KCNQ4, NCF4, RECQL, USH2A
Column: Table_1.xlsx-1_shared_germline_mutations-Gene_refGene
Caption: complement activation, oxidation-reduction and other biological processes, and their functional annotations were shown in **Table S1**  Click here for additional data file

Genes (13): AK2, C7, CCDC40, CFHR2, GJB2, HPS6, IRAK4, KCNQ4, NCF4, PGM3, RECQL, SRP72, USH2A
Column: Table_1.xlsx-2_germline_mutations_in_case1-Gene_refGene
Caption: complement activation, oxidation-reduction and other biological processes, and their functional annotations were shown in **Table S1**  Click here for additional data file

Genes (13): AK2, C7, CCDC40, F13B, GJB2, KCNQ4, MEFV, MTR, NCF4, RAD51D, RAG1, RECQL, USH2A
Column: Table_1.xlsx-3_germline_mutations_in_case_2-Gene_refGene
Caption: complement activation, oxidation-reduction and other biological processes, and their functional annotations were shown in **Table S1**  Click here for additional data file

Paper: PMC10043295
